Paper: PMC4171197
Gene lists read by software from the paper's tables and supplementary files (Rummagene). Names were converted to human gene symbols, whatever the organism studied; row order is not kept.

Column: v1.xml-Table_1-Marker
Genes (9): CD86 FCGR3B CD14 CD19 NCAM1 CD4 IL3RA CD8A PTPRC
